Paper: PMC10994244 (part 2 of 6)
Gene lists read by software from the paper's tables and supplementary files (Rummagene). Names were converted to human gene symbols, whatever the organism studied; row order is not kept.

Column: MOL2-18-866-s001.xlsx-H28-Symbol
Genes (2237): AACS, AADAT, AASS, ABCA1, ABCA12, ABCA13, ABCA3, ABCA7, ABCB1, ABCB5, ABCC10, ABCC6, ABCF3, ABHD10, ABHD14A, ABHD14A-ACY1, ABHD14B, ABHD15, ABHD16A, ABHD6, ABLIM1, ABTB2, ABTB3, ACAD11, ACADS, ACADVL, ACAT2, ACKR4, ACOX1, ACP5, ACSL4, ACSM3, ACTL6A, ACTR10, ACY1, ADAM15, ADAM23, ADAMTS1, ADAMTS13, ADAMTS14, ADAMTS15, ADAMTS16, ADAMTS2, ADAMTS3, ADAMTS9, ADAMTSL3, ADARB1, ADCY5, ADCY6, ADD3, ADGRA3, ADM5, AFF2, AFF4, AGER, AHCYL2, AHNAK2, AICDA, AIF1L, AIFM1, AJUBA, AKAP12, AKAP13, AKIRIN1, AKNA, AKR1B1, AKR1B10, AKR1C1, ALCAM, ALDH1A1, ALDH1A2, ALDH1A3, ALDH1B1, ALDH4A1, ALDH9A1, ALG10, ALG2, ALPK2, ALS2CL, ALYREF, AMH, AMIGO2, AMMECR1, AMY2B, ANAPC15, ANGPTL2, ANKEF1, ANKRD28, ANKRD33B, ANKRD42, ANKRD44, ANLN, ANOS1, ANP32B, ANP32E, ANTXR2, ANXA13, AOC2, AP1S2, APBA1, APCDD1L, APLN, APLP1, APMAP, APOE, APP, APPBP2, AQP1, ARAP3, ARC, ARHGAP11A, ARHGAP11B, ARHGAP18, ARHGAP19, ARHGAP27, ARHGAP32, ARHGAP33, ARHGEF17, ARHGEF2, ARHGEF3, ARHGEF39, ARHGEF4, ARHGEF6, ARID5B, ARL1, ARL2BP, ARL4A, ARL5B, ARL6IP5, ARL6IP6, ARMC6, ARMCX3, ARRB1, ARRB2, ARRDC3, ARRDC4, ARSA, ARSB, ARSG, ARVCF, ASAH1, ASF1B, ASNS, ASPM, ASRGL1, ATAD2, ATAD5, ATE1, ATG2A, ATG4A, ATG9B, ATOH8, ATOSA, ATOSB, ATP10D, ATP11A, ATP1B1, ATP2B4, ATP6AP1, ATP6V0A1, ATP6V0D1, ATP6V0E2, ATP6V1C1, ATP7B, ATP8A2, ATP8B1, ATP9A, ATRNL1, ATXN1, AURKA, AURKB, AUTS2, AVPR2, AXL, B4GALNT1, B4GALNT3, B4GALT1, B4GALT4, B4GALT5, BABAM2, BAHCC1, BAIAP2L2, BAK1, BAMBI, BARD1, BBS10, BCAR1, BCAR3, BCKDHB, BCL2, BCL2L11, BCL2L13, BCL9L, BEAN1, BHLHE41, BICDL1, BIRC5, BLCAP, BLM, BMAL2, BMF, BNIP3, BOC, BOLA1, BORA, BRCA1, BRCA2, BRINP1, BRIP1, BRIX1, BRSK1, BTBD1, BTBD9, BTG1, BTG2, BTN2A2, BTN3A1, BTN3A2, BTN3A3, BTRC, BUB1, BUB1B, BUB1B-PAK6, BUD13, BZW2, C1QL1, C1QL4, C1RL, C1S, C3, C5, C9, CA12, CACNA1D, CACNA1H, CACNA2D1, CACNB3, CACYBP, CADM3, CALML4, CAMK2D, CAMK4, CAMKK1, CAP2, CAPG, CAPN1, CAPN3, CAPN5, CARD14, CARHSP1, CASTOR1, CAVIN3, CBARP, CBLN3, CBR1, CBX2, CBY1, CCDC120, CCDC14, CCDC159, CCDC167, CCDC186, CCDC40, CCDC85B, CCHCR1, CCL2, CCL20, CCN2, CCNA1, CCNA2, CCNB1, CCNB2, CCND1, CCND2, CCND3, CCNE2, CCNF, CCNJL, CCP110, CCPG1, CD24, CD302, CD44, CD55, CD68, CD70, CD74, CD9, CD99L2, CDC20, CDC25A, CDC25B, CDC25C, CDC45, CDC6, CDC7, CDCA2, CDCA3, CDCA5, CDCA7, CDCA7L, CDCA8, CDCP1, CDH24, CDH6, CDK1, CDK14, CDK2, CDKAL1, CDKN1B, CDKN2C, CDKN3, CDR2L, CDS1, CDT1, CDYL2, CEACAM19, CECR2, CEND1, CENPA, CENPE, CENPF, CENPH, CENPI, CENPK, CENPM, CENPN, CENPQ, CENPU, CENPW, CENPX, CEP152, CEP164, CEP290, CEP57, CEP57L1, CEP70, CEP78, CEP85, CFAP221, CFAP263, CFL2, CFLAR, CGAS, CGNL1, CHAF1A, CHAF1B, CHD5, CHL1, CHMP1B, CHPF, CHPF2, CHRAC1, CHRD, CHRNA5, CIP2A, CIT, CKAP2, CKAP2L, CKLF, CKLF-CMTM1, CKS1B, CKS2, CLASRP, CLCN2, CLCN3, CLCN4, CLCN5, CLDN1, CLDN2, CLEC4E, CLIP4, CLK2, CLN6, CLN8, CLSPN, CLSTN2, CLSTN3, CLU, CMC2, CMTM1, CNN2, CNOT12, CNTLN, CNTN3, CNTN6, CNTNAP1, CNTRL, COBL, COCH, COL14A1, COL1A1, COL4A4, COL5A1, COL6A3, COL7A1, COLGALT2, COPS4, COQ10B, COQ2, CORO2A, CORO2B, COX15, CP, CPA4, CPAP, CPEB2, CPEB4, CPM, CPTP, CRAT, CRB2, CREB1, CREBRF, CREBZF, CREG1, CREG2, CRELD1, CRISPLD2, CROT, CRTAC1, CRY2, CRYAB, CRYL1, CRYM, CSDC2, CSF1, CSRP2, CSTB, CSTF2, CTBS, CTNNAL1, CTSA, CTSB, CTSL, CTSO, CTSS, CTTNBP2, CTTNBP2NL, CTXN1, CWF19L1, CXCL8, CXCR4, CXCR5, CYB5A, CYB5R5, CYP1B1, CYP27B1, CYP3A5, CYP4F11, CYP4F3, CYP4V2, CYS1, CYSRT1, CYSTM1, DAB2, DAB2IP, DAPK1, DAPK3, DAZAP1, DBF4, DBF4B, DBNDD1, DBNL, DCAF12L1, DCLK1, DCLK2, DCLRE1A, DCPS, DCTN3, DCTN5, DDIAS, DDX11, DDX39A, DECR1, DEGS1, DEK, DENND11, DENND6B, DEPDC1, DEPDC1B, DERL3, DESI1, DFFA, DGCR2, DGKD, DGKG, DHFR, DHODH, DHPS, DHRS13, DHRS3, DHRS7, DHX15, DHX57, DIAPH3, DIP2C, DIRAS2, DISP1, DLG1, DLGAP1, DLGAP5, DLX1, DMAC2, DMBX1, DMXL1, DNA2, DNAAF4, DNAH5, DNAH7, DNAI4, DNAJB9, DNAJC16, DNAJC25, DNAJC30, DNAJC6, DNAJC9, DNAL1, DNASE1L2, DNER, DNMT1, DNMT3B, DOC2B, DOCK10, DOK4, DOT1L, DPP4, DPY19L1, DPY19L3, DPYSL3, DPYSL5, DRAM1, DRC4, DSCC1, DSEL, DSG2, DSN1, DSTYK, DTL, DTNA, DTX4, DTYMK, DUS3L, DUSP5, DUSP6, DUSP8, DVL2, DYNC2H1, DYNC2I2, DYNC2LI1, DYRK1B, DYRK3, DYRK4, DZANK1, E2F1, E2F2, E2F7, E2F8, EBP, ECE1, ECHDC3, ECSIT, ECT2, EDN2, EEF1A2, EEF1AKMT2, EEIG1, EFCAB13, EFCAB6, EFHB, EHD1, EID3, EIF2A, EIF4E3, EIF4EBP1, ELFN1, ELOVL7, ELP4, EMC9, EML2, EMP2, ENC1, ENDOD1, ENO1, ENOPH1, ENOSF1, ENPP3, ENPP4, ENPP5, ENTPD2, ENTPD7, ENTREP1, ENTREP2, EPB41, EPB41L1, EPB41L5, EPDR1, EPG5, EPHA7, EPHB1, EPHB2, EPHX1, EPHX2, EPOP, EPOR, EPS8, ERCC6L, ERCC8, EREG, ERN1, ERV3-1, ESCO2, ESPL1, ESPNL, ETV4, ETV5, ETV6, EVA1A, EVI2A, EVL, EXO1, EXOC6B, EXOSC2, EXOSC5, EXOSC8, EXOSC9, EXPH5, EZH2, F11R, F2RL2, FA2H, FADS1, FADS2, FAIM, FAM110A, FAM110B, FAM110C, FAM111A, FAM111B, FAM131A, FAM149A, FAM161A, FAM167A, FAM171B, FAM20A, FAM216A, FAM227A, FAM50A, FAM76B, FANCA, FANCD2, FANCD2OS, FANCG, FANCI, FANCL, FANK1, FARS2, FAT2, FBL, FBLN1, FBLN7, FBN1, FBRSL1, FBXL20, FBXO10, FBXO16, FBXO32, FBXO5, FCGRT, FDFT1, FDPS, FEN1, FGD6, FGF18, FGF2, FGFR1, FGFR3, FGFR4, FGFRL1, FGGY, FHL3, FHOD1, FICD, FIGN, FIGNL2, FITM2, FKBP10, FKBP5, FLT3, FLYWCH1, FLYWCH2, FMNL3, FN1, FNBP1, FNIP2, FOSL1, FOXA2, FOXM1, FOXN2, FRAS1, FRK, FRY, FSBP, FSTL1, FUNDC2, FUS, FXYD6, FYCO1, FYN, FYTTD1, FZD2, FZD3, FZD4, FZD5, FZD8, G2E3, GAA, GAB1, GABARAPL1, GADD45A, GADD45B, GADD45G, GAL3ST1, GALNT11, GALNT12, GALNT14, GALNT2, GALNT7, GALNT9, GAREM1, GAREM2, GAS2L3, GASK1B, GATA2, GBA1, GBP2, GBP3, GCC2, GCNT3, GCNT4, GEN1, GFOD2, GFPT2, GFRA1, GFRA2, GGT1, GINM1, GINS1, GINS2, GINS3, GJB2, GJC1, GK, GLB1, GLDC, GLI2, GLI3, GLMN, GLRX, GM2A, GMCL1, GMIP, GMNN, GNAT2, GNB3, GNB4, GNE, GNPNAT1, GNPTAB, GNPTG, GOLGA3, GOLGA5, GP1BA, GP1BB, GPAT3, GPC4, GPD1L, GPNMB, GPR107, GPR137B, GPR155, GPR162, GPR173, GPR39, GPRC5A, GPRC5C, GPSM2, GPX3, GRAMD2B, GRB14, GREB1, GRID1, GRIN2B, GRINA, GRK4, GRN, GSTA1, GTPBP6, GTSE1, GUCY1B1, GYG1, H1-10, H1-2, H1-3, H1-4, H2AC12, H2AC13, H2AC15, H2AC16, H2AC17, H2AC19, H2AC20, H2AC21, H2AC4, H2AC6, H2AC7, H2AC8, H2AX, H2AZ1, H2AZ2, H2BC12, H2BC13, H2BC15, H2BC17, H2BC18, H2BC21, H2BC5, H3-3A, H3C10, H3C12, H3C13, H3C2, H3C4, H4C1, H4C2, H4C3, H4C5, H4C8, H4C9, HADH, HAGH, HASPIN, HAUS1, HAUS4, HAUS5, HAUS7, HAUS8, HCN4, HDAC11, HDAC9, HDGF, HDHD5, HEATR5A, HEBP1, HECTD2, HECW1, HECW2, HELLS, HERC1, HES1, HES6, HFE, HGD, HINT3, HIPK2, HJURP, HLA-A, HLA-B, HLA-C, HLA-E, HLA-F, HLA-G, HLF, HM13, HMGB1, HMGB2, HMGCL, HMGCS1, HMGN2, HMMR, HMOX2, HNF1B, HNRNPA1, HNRNPA2B1, HNRNPA3, HNRNPD, HNRNPH1, HNRNPL, HNRNPM, HNRNPR, HOXD4, HOXD8, HP1BP3, HR, HS3ST1, HSD17B12, HSD17B2, HSD17B7, HSDL2, HSPA12A, HSPA1B, HSPB1, HSPB8, HTR1F, HUNK, HYAL3, HYKK, HYLS1, HYOU1, IDS, IFIH1, IFNGR1, IFNGR2, IFT25, IFT27, IGF2, IGFBP2, IGFBP6, IGFBP7, IGFN1, IL18, IL1R1, IL1RAP, IL32, IL6R, ILF3, IMPACT, INCENP, INHBB, INPP5F, INS-IGF2, INSIG1, INSYN2A, INTS4, INTS6L, INTS7, IPO13, IPO5, IQANK1, IQCE, IQCH, IQGAP3, IQSEC1, IQSEC2, IRAK2, IRGQ, ISG20, ISOC1, ITFG1, ITFG2, ITGA1, ITGA3, ITGA7, ITGAE, ITGAX, ITGB5, ITGB6, ITGB8, ITM2B, ITPR2, IVNS1ABP, JADE1, JAG1, JPH1, JUN, JUP, KANK2, KBTBD11, KCNH3, KCNJ11, KCNJ13, KCNJ15, KCNJ16, KCNJ3, KCNJ8, KCNK2, KCNK3, KCNN4, KCNQ5, KCNS3, KCNT2, KCNV1, KCTD3, KDM2B, KDM5B, KDM7A, KIAA0319, KIAA0408, KIAA0513, KIAA0586, KIAA1217, KIAA1671, KIF11, KIF14, KIF15, KIF16B, KIF18A, KIF18B, KIF20A, KIF20B, KIF22, KIF23, KIF24, KIF26B, KIF2C, KIF3C, KIF4A, KIF7, KIFC1, KIFC2, KIT, KITLG, KLF12, KLF6, KLF7, KLF9, KLHDC3, KLHL13, KLHL23, KLHL24, KLK11, KMO, KNDC1, KNL1, KNSTRN, KNTC1, KPNA2, KRABD3, KRT19, KRT20, KRT80, KSR2, KYNU, LACC1, LACTB, LACTB2, LAMB2, LAMB3, LARGE1, LARP6, LAT, LBR, LCA5L, LCORL, LCP1, LDAF1, LDHD, LDLR, LDOC1, LEPROT, LGALS3BP, LGR4, LHX1, LHX2, LIG1, LIG4, LIMA1, LIMK1, LIN9, LIPA, LIPG, LMLN, LMNB1, LMO7, LNPEP, LONRF2, LPAR2, LRATD1, LRATD2, LRFN3, LRP1, LRP10, LRP12, LRP2, LRR1, LRRC45, LRRC61, LRRC8A, LRRC8C, LRRFIP2, LRRK2, LRRN1, LRRN4, LRRTM2, LRTOMT, LSAMP, LSM2, LSM5, LSM6, LSM7, LSS, LTBP4, LTO1, LY6G5B, LYPD1, LYPD6, LYST, MACF1, MAD2L1, MAF, MAGOHB, MAL2, MAMDC4, MAML2, MAN2B2, MAN2C1, MANBA, MAP1A, MAP1LC3B, MAP2K3, MAP3K14, MAP3K21, MAP3K4, MAP4K3, MAP7, MAPK8IP3, MAPT, MARCHF2, MARK4, MAST3, MATCAP2, MATN2, MAZ, MB21D2, MBD3, MBNL3, MBOAT1, MBOAT7, MCCC1, MCM10, MCM2, MCM3, MCM4, MCM5, MCM6, MCM7, MCM8, MCMBP, MCOLN1, MCOLN3, MCU, MCUB, MDC1, MDGA1, MDM2, MEAK7, MED21, MED30, MEF2D, MEGF9, MEIS2, MELK, METTL1, METTL16, METTL17, METTL4, MFAP3L, MFGE8, MFSD11, MFSD6, MGAT5, MICAL1, MICOS10-NBL1, MICU1, MIDN, MIEF2, MINDY2, MINK1, MKI67, MKNK2, MLLT3, MMAA, MMAB, MME, MMP14, MMP15, MMP7, MMS22L, MN1, MOAP1, MOB3C, MORN4, MOXD1, MPC1, MPND, MPRIP, MPV17L2, MPZL1, MR1, MRAP2, MRPL11, MRPL23, MRPL48, MRPL54, MRPL58, MT-ATP6, MT-ATP8, MT-CO1, MT-CO2, MT-CO3, MT-CYB, MT-ND1, MT-ND2, MT-ND3, MT-ND4, MT-ND4L, MT-ND5, MT-ND6, MT1F, MT1X, MTCL3, MTF1, MTFP1, MTHFD1L, MTHFR, MTMR2, MTSS1, MTURN, MTUS1, MUC20, MVB12A, MVP, MXD4, MYBL2, MYEOV, MYH11, MYO15B, MYO19, MYO1B, MYO1E, MYO3A, MYO5B, MYO6, MYO7B, MYOM3, MZT1, NAA16, NABP1, NAPRT, NARS2, NASP, NATD1, NBEAL1, NBEAL2, NBL1, NBPF10, NBPF14, NBR1, NCAPD2, NCAPD3, NCAPG, NCAPG2, NCAPH, NCAPH2, NCEH1, NCOA3, NCS1, NCSTN, NDC80, NDE1, NDUFAF6, NDUFB6, NEBL, NECTIN2, NEIL2, NEIL3, NEK2, NELFCD, NEMP1, NEMP2, NES, NET1, NETO2, NEU1, NEURL1B, NEURL3, NEXMIF, NFATC3, NFS1, NFYB, NGEF, NGFR, NHERF2, NHSL2, NID1, NIPA1, NIPAL3, NKAIN4, NLGN2, NLK, NMNAT1, NNMT, NOL12, NOMO2, NOTCH2, NOTCH3, NOTUM, NPB, NPBWR1, NPR2, NPR3, NPTXR, NQO2, NR0B2, NR1D1, NR1H4, NR1I3, NRARP, NRAS, NRBP2, NREP, NRF1, NRG1, NRM, NSD2, NT5C, NT5DC2, NT5DC3, NT5DC4, NT5E, NTAQ1, NUCKS1, NUDT12, NUDT15, NUDT6, NUF2, NUMBL, NUP107, NUP160, NUP188, NUP210, NUP35, NUP54, NUP62CL, NUP85, NUSAP1, NXPE3, NXT1, OAF, OCIAD2, OCRL, OIP5, OLFML2A, OLFML2B, OPLAH, OPTN, OR2I1, ORC1, OSBPL11, OSBPL1A, OSBPL2, OSBPL7, OSGIN1, OSGIN2, OSMR, OTUD1, OXR1, OXTR, P2RX4, P3H4, PABIR2, PABIR3, PACSIN3, PADI3, PAFAH2, PAICS, PALM2AKAP2, PAPLN, PAQR8, PARD3B, PARP1, PARP2, PARP3, PARPBP, PASK, PAX2, PAX6, PAXIP1, PBK, PBX3, PBXIP1, PCDH1, PCDH20, PCDH7, PCDHB14, PCED1B, PCGF6, PCIF1, PCLAF, PCLO, PCMTD1, PCNA, PCNT, PCSK1N, PCSK5, PCYT1A, PDCD4, PDE4DIP, PDE8A, PDE9A, PDK2, PDPK1, PDS5B, PDZD7, PDZK1IP1, PEG10, PER2, PER3, PERP, PEX19, PEX7, PFKFB2, PFKFB4, PGAM2, PGM2, PGM2L1, PHACTR1, PHACTR4, PHETA1, PHF19, PHGDH, PHKA1, PHLDA1, PHLPP1, PHTF2, PHYH, PI4K2A, PI4K2B, PIF1, PIGA, PIGF, PIGK, PIGV, PIGZ, PIK3AP1, PIK3C2B, PIK3IP1, PIK3R1, PIK3R2, PIK3R3, PIMREG, PINK1, PIP4K2C, PIP5K1C, PITPNA, PITPNC1, PITPNM1, PITPNM3, PITX2, PKDCC, PKHD1, PKMYT1, PKP2, PLA1A, PLA2G4C, PLA2R1, PLAT, PLBD2, PLCD3, PLCE1, PLCH2, PLCXD1, PLD1, PLD3, PLD4, PLEKHA4, PLEKHB2, PLEKHG1, PLEKHG3, PLEKHH2, PLEKHM1, PLK1, PLK4, PLK5, PLLP, PLOD2, PLPP2, PLPP3, PLPPR2, PLSCR3, PLTP, PLXNA2, PLXNA3, PLXNB2, PLXNB3, PM20D2, PMAIP1, PMEL, PMEPA1, PMF1, PMF1-BGLAP, PML, PMP22, PMS2, PNPLA2, PNPLA7, PNPO, PNRC1, POFUT2, POLA1, POLA2, POLD1, POLD2, POLD3, POLD4, POLE, POLQ, POLR1E, POR, POU3F3, POU5F1, PPARGC1B, PPFIBP1, PPIH, PPIL1, PPM1H, PPM1K, PPM1L, PPP1CC, PPP1R13L, PPP1R14C, PPP1R1A, PPP1R3B, PPP1R3C, PPP2R2C, PPP2R5B, PRAG1, PRAME, PRC1, PRDM16, PRELID2, PREPL, PREX2, PRICKLE2, PRICKLE4, PRIM1, PRKCA, PRKCE, PRKD2, PRKD3, PRMT1, PRMT6, PRPF3, PRPF38A, PRPS2, PRR11, PRR22, PRRG1, PRRG4, PRSS12, PRUNE2, PSEN1, PSG3, PSIP1, PSMC3, PSRC1, PTBP2, PTGES, PTGR1, PTH2R, PTK2B, PTMA, PTMS, PTPRF, PTRH1, PTTG1, PXMP2, PYGL, QKI, QPCTL, RAB11FIP5, RAB27A, RAB29, RAB30, RAB31, RAB36, RAB3D, RAB6B, RABAC1, RABGAP1L, RABGGTB, RABL6, RACGAP1, RAD1, RAD21, RAD51, RAD51AP1, RAD54B, RAD54L, RAI2, RAP1GAP, RAPGEF3, RASD2, RASEF, RASGRP1, RASSF3, RASSF6, RBBP8, RBKS, RBL1, RBPJ, RBX1, RCAN3, RCC2, RCOR2, RDH10, RECK, RECQL4, REEP6, RELN, RENBP, RETREG1, RETSAT, RFC1, RFC2, RFC3, RFC4, RFC5, RFLNB, RFX2, RFX3, RGL4, RGS3, RHBDD2, RHBDF1, RHBDL3, RHNO1, RHOB, RHOBTB1, RHOBTB3, RHOC, RHOF, RHOQ, RHOU, RIGI, RILPL2, RIPK4, RITA1, RMI1, RMI2, RNASEH2A, RNASEH2B, RNASEH2C, RND3, RNF103, RNF128, RNF138, RNF14, RNF150, RNF170, RNF19A, RNF215, RNF25, RNF26, ROGDI, RPA3, RPF1, RPIA, RPL22L1, RPL34, RPS13, RPS15A, RPS29, RPS3A, RPS6KA5, RRAD, RRAGC, RRAS, RRAS2, RRM1, RRM2, RSBN1L, RSPH3, RTEL1, RTKN2, RTN2, RTN4, RTTN, RUBCN, RUMY2, RUNDC3A, S100A1, S100A13, S100A2, S100A4, S1PR1, SAAL1, SAC3D1, SACK1D, SAE1, SAMD11, SAMD12, SAMD14, SAMD5, SAMHD1, SAP30, SAPCD2, SARAF, SARDH, SARS2, SASS6, SAT1, SATB1, SBDS, SCAMP5, SCARA3, SCARB2, SCG2, SCLT1, SCMH1, SCML1, SCML2, SCN1B, SCTR, SCUBE1, SDC4, SDK2, SDSL, SEC14L2, SEC14L6, SEC23B, SEH1L, SELENOW, SEMA3A, SEMA3C, SEMA3F, SEMA5B, SEMA6B, SEMA6D, SENP1, SERHL2, SERINC1, SERINC2, SERPINE2, SERPINH1, SERTAD3, SERTAD4, SESN2, SESN3, SETMAR, SEZ6L2, SFMBT1, SFN, SFPQ, SFXN2, SGF29, SGO1, SGO2, SGPP1, SGPP2, SGSH, SH3BP2, SH3BP4, SH3BP5, SH3D19, SH3PXD2A, SH3RF2, SH3TC2, SHC2, SHC3, SHC4, SHCBP1, SHH, SHMT1, SHROOM1, SIAE, SIDT2, SIK1, SIL1, SIRAL1, SIVA1, SKA1, SKA2, SKA3, SKAP2, SKP2, SLC12A7, SLC15A3, SLC16A12, SLC16A14, SLC16A4, SLC16A7, SLC16A9, SLC17A1, SLC17A3, SLC17A5, SLC1A1, SLC1A4, SLC1A5, SLC24A1, SLC25A19, SLC25A30, SLC26A11, SLC26A2, SLC27A4, SLC29A1, SLC29A2, SLC29A3, SLC2A3, SLC2A6, SLC30A1, SLC30A4, SLC35A2, SLC35C1, SLC35F3, SLC35F6, SLC37A1, SLC38A2, SLC39A11, SLC39A13, SLC39A7, SLC3A1, SLC43A2, SLC44A2, SLC44A3, SLC44A5, SLC46A3, SLC47A2, SLC48A1, SLC49A4, SLC4A11, SLC51A, SLC5A3, SLC67A1, SLC7A2, SLC7A5, SLC9A2, SLC9A3, SLC9A7, SLCO2B1, SLCO4A1, SLCO4C1, SLF1, SLFN11, SLFN13, SLFN5, SLIT3, SMC1A, SMC2, SMC3, SMC4, SMDT1, SMIM10L2A, SMIM14, SMIM29, SMO, SMPDL3A, SMTN, SNAI3, SNAPC4, SNPH, SNRK, SNRNP40, SNRNP48, SNRPA, SNRPA1, SNRPB, SNRPD1, SNRPF, SNRPG, SNX10, SNX18, SNX33, SOD2, SOD3, SORL1, SOX11, SOX6, SP3, SP4, SPACA9, SPAG5, SPARC, SPATA20, SPC24, SPC25, SPIDR, SPIN4, SPMAP2, SPP1, SPRED3, SPRY4, SPSB1, SPTB, SPTLC3, SRCIN1, SRPK3, SRRM3, SRSF1, SRSF10, SRSF2, SRSF3, SRSF4, SRSF7, SSRP1, SST, ST3GAL4, ST3GAL5, ST6GAL2, ST6GALNAC2, ST6GALNAC4, STARD4, STARD9, STAT1, STC1, STIL, STK10, STK17B, STK32A, STK38, STMN1, STN1, STOM, STOML1, STON1, STX1B, STXBP1, SUB1, SULF2, SULT1A1, SULT1C2, SUMF1, SUN2, SUSD4, SUSD6, SUV39H1, SUV39H2, SYK, SYNGR1, SYNGR2, SYNGR3, SYNJ2, SYT1, SYT8, SYTL1, SYTL2, TACC1, TACC3, TAF13, TAF5, TANC2, TAOK2, TAP1, TAP2, TARS3, TAS1R3, TBC1D10A, TBC1D2, TBC1D8B, TBC1D9, TBCD, TBKBP1, TBX3, TCERG1, TCF19, TCF7L2, TCN2, TCP11L2, TCTA, TDRKH, TEAD4, TECPR2, TECR, TENM1, TENT4A, TEP1, TESMIN, TET1, TET2, TEX2, TEX30, TFAP4, TFDP2, TGIF2, TGM2, THAP12, THBS3, THOC1, THOC6, THOC7, THRB, THSD1, THSD4, THSD7A, THUMPD2, TICAM2, TICRR, TIFA, TIGAR, TIMELESS, TIMM10, TIMP1, TINAGL1, TIPE1, TIPIN, TK1, TK2, TLL2, TM4SF1, TM4SF19, TM4SF4, TM7SF2, TMC6, TMCC1, TMCC2, TMED1, TMEM102, TMEM106B, TMEM106C, TMEM126A, TMEM126B, TMEM129, TMEM132A, TMEM139, TMEM144, TMEM150A, TMEM169, TMEM178B, TMEM18, TMEM184B, TMEM187, TMEM198, TMEM205, TMEM255A, TMEM39B, TMEM41A, TMEM63B, TMEM74B, TMEM86B, TMEM97, TMPO, TMT1B, TMTC2, TNC, TNFAIP2, TNFAIP3, TNFAIP6, TNFRSF11B, TNFRSF13C, TNFRSF19, TNFRSF21, TNFRSF6B, TNFSF10, TNFSF12-TNFSF13, TNFSF13, TNIK, TNK1, TNNI1, TNNT2, TNRC6B, TOB1, TOB2, TOE1, TOM1L2, TOP2A, TOR1B, TOX, TP53BP2, TP53I11, TP53INP1, TP53INP2, TP73, TPBG, TPCN1, TPD52L1, TPD52L2, TPP1, TPRG1L, TPRKB, TPSG1, TPX2, TRA2B, TRAM1, TRANK1, TRDMT1, TRERF1, TREX2, TRIM22, TRIM38, TRIM59, TRMT9B, TRNP1, TROAP, TRPM4, TRPM8, TRPS1, TSEN15, TSHZ3, TSLIG3B, TSPAN10, TSPAN15, TSPAN3, TSPAN9, TSPYL1, TST, TTC27, TTC28, TTC8, TTF2, TTK, TTLL1, TTYH1, TUB, TUBA1A, TUBA1B, TUBA4A, TUBB2A, TUBB3, TUBB4A, TUBD1, TUBGCP3, TUFT1, TWF2, TXNIP, TXNRD3, TYMS, U2SURP, UBA2, UBA6, UBALD2, UBD, UBE2C, UBE2E3, UBE2H, UBE2N, UBE2S, UBE2T, UCN2, UCP2, UHRF1, ULBP2, ULK3, ULK4, UNC13B, UNC13C, UNC5B, UNC79, UPK2, UPK3B, USH1C, USP1, USP28, USP43, USP54, USPL1, UTP23, UVSSA, UXS1, UXT, VAMP2, VCAM1, VPS13C, VPS13D, VPS18, VPS37D, VPS51, VPS53, VPS9D1, WDR18, WDR31, WDR47, WDR62, WDR72, WDR76, WDR86, WFIKKN1, WFS1, WIPF1, WIPI1, WIPI2, WNT2B, WNT3, WNT9A, WSCD1, WWC2, WWC3, XDH, XPNPEP3, XRCC2, YEATS4, YIF1A, YIPF1, YJEFN3, YJU2, YPEL2, YPEL4, ZBTB12, ZBTB20, ZBTB47, ZBTB7C, ZC3HAV1, ZCCHC24, ZDBF2, ZDHHC18, ZDHHC5, ZDHHC6, ZDHHC9, ZER1, ZFP36, ZFP36L2, ZFYVE1, ZFYVE28, ZGRF1, ZHX3, ZKSCAN1, ZMAT1, ZMAT3, ZNF117, ZNF202, ZNF250, ZNF300, ZNF319, ZNF367, ZNF395, ZNF425, ZNF467, ZNF490, ZNF496, ZNF511, ZNF519, ZNF530, ZNF548, ZNF551, ZNF555, ZNF559, ZNF585A, ZNF618, ZNF711, ZNF746, ZNF761, ZNF778, ZNF850, ZNF862, ZNFX1, ZSCAN12, ZSWIM8, ZWINT
